Source: Rummagene, which extracts columns of genes from supplementary tables. Genes are given as human symbols even where the study used another organism, and not in the table's order.

Genes (7): TLR1, TLR2, TLR3, TLR4, TLR5, TLR6, TLR9
Column: MI2014-493596.pdf-3-Unnamed_0

Paper: PMC4058181
